Gene lists read by software from the paper's tables and supplementary files (Rummagene). Names were converted to human gene symbols, whatever the organism studied; row order is not kept.

Genes (10): PTCRA, KLF2, CD8A, CD2, JCHAIN, TNFRSF18, IL7R, ARPP21, CD19, CST3
Column: Table1.xls-Table_s1-Unnamed_1

Genes (13): MS4A1, CCR7, IL7R, CD8A, PTCRA, CDK6, TNFRSF9, CD3D, GSN, LYZ, CD8B, IKZF1, TYMS
Column: Table1.xls-Table_s1-Unnamed_2

Genes (15): TYMS, LYZ, PAX5, CCNB2, CD4, AQP3, PTCRA, ARL4C, CD2, CDK6, ITM2A, CD40LG, IRF8, RAG2, TNFRSF4
Column: Table1.xls-Table_s1-Unnamed_3

Genes (11): CD1E, KLF2, TIGIT, CD40, HLA-DPA1, ID3, RAG1, CD69, CCNB2, IRF7, KIF11
Column: Table1.xls-Table_s1-Unnamed_4

Genes (14): CCR7, FCER2, TOX2, KIF23, HLA-DPA1, CD2, CD8B, IL2RA, CTLA4, HLA-DPB1, RAG2, CD69, STAT1, EZH2
Column: Table1.xls-Table_s1-Unnamed_5

Genes (11): CD4, CCR9, HLA-DRB5, CD40LG, KIF23, CD44, IKZF2, HMGB2, CD34, FOXP3, CXCR3
Column: Table1.xls-Table_s1-Unnamed_6

Genes (11): CD69, ISG15, NR4A2, HLA-DPB1, IL7R, PTCRA, KIF11, HLA-DQA2, CDK1, CD40LG, TIGIT
Column: Table1.xls-Table_s1-Unnamed_7

Genes (8): CXCR3, IL2RA, HLA-DQB1, MX2, TYMS, CD3D, GATA3, STAT1
Column: Table1.xls-Table_s1-Unnamed_8

Genes (8): CD40, CD3E, CD1E, SRGN, CCR7, RSAD2, SELL, CDK6
Column: Table1.xls-Table_s1-Unnamed_9

Genes (6): DNTT, TLR4, FOXP1, CD69, IRF7, S1PR1
Column: Table1.xls-Table_s1-Unnamed_10

Genes (13): CD8A, ARPP21, ID3, PCNA, CD40LG, CCR7, CD3E, CD2, PTCRA, RAG2, CD69, FOXP3, CST3
Column: Table1.xls-Table_S4-Unnamed_1

Genes (18): KLF2, KIF23, CD34, IL7R, CD69, RAG2, OAS2, RAG1, CD2, ARPP21, ID3, CD3D, LYZ, PCNA, CD40LG, CD8B, CST3, CD1E
Column: Table1.xls-Table_S4-Unnamed_2

Genes (18): LYZ, GATA3, CCNB2, ID3, AQP3, KLF2, CD1E, KIF11, CCR7, JCHAIN, CD2, CD3G, CD8B, CDK6, CCR9, RAG2, MS4A1, FCGR3A
Column: Table1.xls-Table_S4-Unnamed_3

Genes (16): CD3E, ITM2A, CD8B, KLF2, RAG1, CXCR3, TOX2, ARPP21, CD8A, CCR9, CDK6, CD1A, IL7R, PAX5, CLEC6A, SOX13
Column: Table1.xls-Table_S4-Unnamed_4

Genes (14): IKZF2, RAG2, DNTT, JCHAIN, ID3, CD4, ARL4C, CD69, CD44, GNG5, CD3D, BLK, CD19, KIF23
Column: Table1.xls-Table_S4-Unnamed_5

Genes (17): CCL5, KIF11, RAG1, CD28, PXMP4, ITM2A, RAG2, CD7, ZNF683, TOX, IL7R, IKZF2, DNTT, CCR7, CST3, CD1B, CD4
Column: Table1.xls-Table_S4-Unnamed_6

Genes (14): CCR7, CD1E, CD1A, LYZ, CD5, SATB1, SOX13, GATA3, FCGRT, ID3, ARPP21, FCGR3A, PXMP4, NR4A2
Column: Table1.xls-Table_S4-Unnamed_7

Genes (12): BLK, CCR9, CD5, CD28, CD40, NKG7, DNTT, CD3D, IKZF2, TNFRSF4, KLF2, TNFRSF18
Column: Table1.xls-Table_S4-Unnamed_8

Genes (9): CCR9, NR4A1, SATB1, CD80, CD79B, MX2, CD1B, TNFRSF9, TIGIT
Column: Table1.xls-Table_S4-Unnamed_9

Genes (7): ISG15, TOX, CD40, CTLA4, CD28, CD5, CD79A
Column: Table1.xls-Table_S4-Unnamed_10

Genes (5): TNFRSF18, TNFRSF4, IRF7, CD5, CD86
Column: Table1.xls-Table_S4-Unnamed_11

Genes (5): IL2RA, TOX, CD5, NR4A3, CLEC4A
Column: Table1.xls-Table_S4-Unnamed_12

Genes (2220): SAMD9L, WDR76, PYCARD, ZNF70, GKAP1, TAF15, CDK2, CHI3L1, CUEDC2, ZNRF2, RPS15A, TEX14, NAA50, CEP57, HIF1A, GLA, TMEM131L, CEP78, RPL4, SKP2, PLIN2, ACTG1, PGAM1, SUSD1, NDUFAB1, CYB561A3, HMGB1, UBR7, BUB1B, BMF, SPC25, UBL5, EIF3K, TOPBP1, POLR2F, HNRNPC, KDM4C, TWF2, ST6GALNAC4, RPL11, LGALS3BP, ATP6V1E1, NFYB, RTKN2, STAG2, HHIP, CCL17, CNN2, HMGB2, NUCLEOLIN, RPA3, CCND2, BLK, ITGA2, ILF3, ATP5MF, CD2AP, APOL5, PSMB1, CARHSP1, CLK1, GTF3A, RRAGC, CAPZA1, COX7A1, MRFAP1, LIMD2, RPL21, GIMAP1, UBE2L6, COX6A1, ZRANB2, ASB13, NPL, DNAJC3, SEMA4A, CHD9, ITM2C, RPS25, PPA1, STIL, MRPL57, ABCA1, HIRIP3, FAU, P2RY10, CLEC6A, ITGA1, PRKG1, CENPU, C21orf91, BTN2A2, IFITM2, HMCES, USP18, RAB32, NOTCH1, RPS2, RAG1, MEF2C, MARCKS, LY75, SELENOH, ST13, HNRNPD, FKBP3, MRPL20, TOP2A, CLDND2, MGST1, TSPAN7, EEF1D, VPREB3, RILPL2, ENPP2, SAMD9, UBE2J1, CTSH, CHEK1, RPS27A, TGFB1, NIPBL, TRIM59, PF4, RPS8, SFPQ, U2AF1, MXD1, CCNB2, RPA1, PPIB, PRDX2, CEP152, EIF4B, TALDO1, SHISA5, BCL2, COXFA4, CCNA2, SAT1, RBM8A, TUBA1C, LSM2, NOL12, SEC61G, CHIC2, RPL36AL, ILF2, CHD4, DCP2, GCC2, POLR2K, MCOLN2, PDE2A, HLA-DPA1, PSIP1, RABGAP1L, KIF11, H3-3A, CKS2, CSF1R, H2AJ, NDUFB4, PCGF3, ZNF367, BCAP31, HDGF, FKBP1A, HSPD1, GGH, CRELD2, ANKRD12, CTPS1, MAT2A, MRPL11, SEPTIN11, SH2D1A, NUCKS1, MEMO1, EIF3E, RPL7, CDKN3, RPS27, ASNS, FBL, TPT1, SRSF2, ETHE1, TFEB, HNRNPM, GSTA4, CD1A, CKS1B, LBR, TNFRSF13B, CYC1, SGO2, ARHGEF18, DTYMK, QRICH1, POLD4, HNRNPUL1, H2AC11, TECR, OAZ1, VMP1, H2AZ2, SAPCD2, PAICS, ARHGAP18, CMSS1, DLGAP5, EEF2, NCKAP1L, CUL1, HNRNPA2B1, OGT, RPL9, CAPG, LZTS1, THY1, MICOS10, CCDC30, TMSB4X, CD19, FHL2, KIF4A, SLC43A2, CD5, RUNX3, YPEL3, PTCRA, BANK1, TNFRSF1B, EIF1AX, ERVFRD-1, RGS2, NAGA, UBN2, KMT5A, CEP350, TRAPPC5, TNFRSF21, RFC4, HNRNPDL, FADS3, HBQ1, TMEM129, NUCB2, IFI6, SSB, MYL12B, ARSG, ATG3, C19orf53, DEPTOR, SLC75A1, ARPC4, HEXA, NUDC, NEK2, PRP4K, TRIB2, TMED10, TNFRSF9, CEP295, HNRNPA1, UBE2K, INTS1, PRC1, LAPTM5, IRF8, HES1, ACTB, COPS9, MXD3, BASP1, GPSM2, PDIA3, KIF23, PSMD14, KMT2C, NFKBID, PLCL1, CCNE2, CTNNAL1, CCNB3, ICOSLG, KDSR, FMC1, TOMM22, SP100, RAMP1, HHEX, MCL1, GNS, KIF18A, TMEM176A, YWHAZ, CD47, ARPP21, HMGXB4, TRA, ERBB3, UBE2T, EIF3F, ZNF184, IMMP2L, CIP2A, PSMA7, CCND3, PRKCH, TREML1, COX7B, NCOA4, DENND4A, SERP1, CDK19, RPS19, NAP1L1, GINS2, TACC3, PSMB3, PIK3R1, ANP32A, SOX13, ATP6V0A2, ITK, TMED5, TRIP13, TLE4, ANXA2, QSOX1, SRSF4, COPA, LXN, KCNA3, DNAJC5, LGMN, CD3G, TUFM, LAT, UBE2NL, ETS2, LSM3, CAP1, ODF2, ZWINT, SARDH, TPGS2, PAG1, SMTN, TRB, SMAD7, ARHGEF39, PSMB9, SUB1, CD74, GPR157, CYBA, IL17REL, HERC6, MZT2B, SCAF11, UBB, EZH2, HSP90AB1, ATF7IP, RASA3, TMX2, ADAR, RGCC, H1-4, TBCA, PFN1, STAP1, MORF4L2, BCL11B, SNRPC, RPL23, RPL10A, LY86, SLC38A2, COX6B1, ITPKB, GBP5, CD84, TRA2B, PRDM1, RFC1, MYOM1, TIPE1, KXD1, SNRPD2, ISOC2, YWHAB, HMGN2, TPRKB, RPLP0, SMC1A, NCOR2, DBI, SUMO1, APBB1IP, EMILIN2, CD9, GATD3, CD53, PNRC2, EDEM1, PKIG, ATF5, MAF, SPA17, MFSD1, PSME2, PSMC3, VCAM1, ELANE, HP1BP3, HMOX1, ITGB7, RPL34, CTSD, COX6C, CRTAM, ITSN2, PARVB, CORO1A, PPDPF, IFIH1, CTLA4, TRIM22, NDUFC2, SYK, BLOC1S1, SEC61B, ETV5, RALGPS2, MORF4L1, NUDT5, MAZ, NEDD9, PPP1R14B, ZC3HAV1, KIF14, ITGB3BP, PRDX4, NCOR1, ESD, FOXO1, FAM3C, MED13L, RHEX, GNG2, SEC14L1, DERL3, SET, KIF22, NUDT3, PSMG4, ROR1, HSPA6, GUK1, YBX1, MEX3C, SON, IRF1, MRPL51, HS3ST3B1, SEPTIN9, SF3A3, MAMDC4, NUDT1, LDHB, EPB41L3, ASH1L, BRI3, H3C6, BEX4, TAMM41, CWC15, CR1, DDX18, AQP3, HIVEP2, SERPINB1, PPP1CC, SGO1, DDIT4, FAM162A, RPL35, RPL28, DDX60, ODC1, RPS26, DDX5, CSK, FXR1, ATP2B1, DEPDC1B, CCNI, PDLIM2, CDKN1A, HSPH1, OXNAD1, EFHD2, PSMA4, P2RY14, PLD4, TRAPPC1, IVD, GPR155, MARCKSL1, CARD16, CD247, TNIP3, TMEM71, LDLRAD4, GPX1, UHRF2, USP1, CD22, RCC1, PARPBP, SHMT1, JPT1, CD274, TCF7, COX8A, CCSAP, NACA, SACK1F, ODAD2, KLF2, NET1, ZNF366, TAP1, CAPZB, MFSD12, GPX4, SREK1, SARAF, CHD3, EGR1, PRDX1, SNRNP40, NRIP1, POMP, ARL6IP1, RAB20, COX7A2, GYPC, RCC2, FKBP11, TP53, EMB, EGR2, E2F8, TMPO, STAG1, CXCR4, BUB1, ANAPC4, RPS12, NONO, GMNN, HPF1, CUX1, SLC45A3, ALOX5AP, ARID2, RNASEH2B, SIGIRR, EIF4EBP1, ELF1, ARPC5, RAB8B, NEBL, PTPN6, TMEM258, PAIP2, RPL10, PFDN5, DKC1, CD1E, HSPA5, AHNAK, TYROBP, PCM1, MAGOHB, ZMIZ2, CFAP298, KPNB1, SLC40A1, SASH1, PTPRCAP, CSNK2B, BIRC3, AP3S1, GGCX, ARID5B, GAS6, GOLGB1, ST8SIA4, CFL1, SENP7, ATP5MC1, RPS16, TPR, CD27, ERP29, CD34, BMP2K, NRM, ANLN, HSPA8, LYN, BEX1, TLR4, SMARCA5, UBE2H, CCNY, HTRA1, CCT4, NEIL3, CD96, ARPC2, TRMT112, PSTPIP1, WIPF1, PDE6H, JADE1, CD81, MLEC, CYB5B, CD3D, TUBA4A, RPS29, CAV2, PLD3, JCHAIN, PDE3B, PARVG, ALCAM, MTSS1, NDUFS5, DDOST, INCENP, HNRNPR, XRCC5, NMI, SELL, TES, VAMP5, ZBTB7A, VDAC1, POGLUT1, IDH2, GINS1, SNRPD3, TESPA1, TCF19, GIMAP4, LUC7L3, PCBP2, ELOB, CD163L1, FKBP2, PRKCD, TNIP1, PPIG, SMC5, H1-10, SRSF10, BRI3BP, RTTN, FEN1, PEBP1, CHORDC1, CASP8AP2, CTNND1, HLA-C, IL18, NCAPG, NDUFS7, CRK, NCAPH2, CCDC50, SDCBP, CDK6, WDR1, ACTN1, UMAD1, NR4A1, VWA5A, TRIM58, TOMM40, MACF1, TP53INP1, TMF1, COX7C, TNFRSF4, DNAJC9, HDAC2, SETD2, SRSF3, GPCPD1, LSM7, PELO, TIMM13, CD8B, CCDC69, IRF4, GTF2I, RPL15, RBM17, PPP1CA, KPNA2, NAA38, C12orf57, SIVA1, RPS6, RACK1, RHEB, FAM184A, RPLP1, TGFBR1, STAT1, AP2M1, NUDCD2, HAUS4, CD200, TOX, MDH1, RPS14, RPS10, H4C3, EVI2B, RPS3A, EML4, PLEKHF2, FCRL5, RPL36, PARP9, RPL32, UBE2M, SPNS1, DAD1, SESN3, CHCHD2, UBE2D2, SNX2, SLC25A6, SIRPA, SYTL3, NPC2, ENY2, SRSF7, CCNG2, CHD2, ZNF512B, RASSF1, STIMATE, TMEM106C, ATP5F1C, CX3CR1, CDK2AP1, RPL18A, NDUFB6, RPL6, CHCHD10, CEBPD, GNG5, PDE4B, PRDX5, CDK4, CLSPN, MCM5, RPL37, RPL12, COX5A, KCNA2, ATP5MJ, MYLIP, GRB2, RPL18, ATP5F1A, GLCCI1, ZMYND8, TIAL1, NFKBIA, TYMS, RAD51, LEF1, KNL1, FBXO5, SLC44A1, RGS1, CD79A, FANCI, RBBP8, HSPE1, PPP1R18, BRD3, CDV3, FOS, CXADR, CCAR1, PPP1R35, SPTAN1, ARHGDIA, TCF12, H1-0, NUF2, TCEAL9, DPP7, CENPI, ATP5PO, BTG2, BRD7, PLIN3, IGF1, SEPTIN7, KIF20B, ASPH, SIGLEC5, TPP1, ACOT13, GZMM, SPIN1, SMARCA4, PTOV1, ERVW-1, TMEM273, CNOT4, LDHA, PLP2, XCL1, MDK, LRPAP1, FKBP5, PRRC2B, SCG5, CCL15, HERPUD1, NASP, BLNK, IL17RB, H1-3, SMCHD1, PHF3, TTC3, LTB, ORC6, PHF5A, PTBP1, RPLP2, ZNF45, MZB1, THOC2, UBE2S, KIFC1, C11orf58, RFC3, RHNO1, CD80, FGD2, HECTD2, ALDOA, MTCH2, DNASE2B, FAM117A, UBC, PDLIM1, CKLF, COPS3, BTG1, TIMD4, HIVEP3, ATP5PB, ATP5MG, NCK1, SYNCRIP, PTPN7, SELENOW, RBL1, CYRIA, MX1, ATP5MC2, ATP5F1E, CENPH, CTDSP2, UBA52, TEX30, SCAND1, BTLA, ITGAL, GAPDH, HLA-DMA, ASPM, LIG1, FCRL3, TOX2, HLA-DQB1, FLNA, EZR, ARAP2, ITGA4, ETS1, MDH2, ZYX, PTP4A2, CD180, NR4A2, NDUFB3, BATF, CCDC88A, CENPV, PLK4, PCBD1, TMC7, GSN, PRR11, MT-ATP6, PXMP4, NOP53, EPSTI1, CLDN1, BAZ2A, BTG3, PPIA, RPL7A, CSTB, SNRPA, VPS45, PRIM2, MT-ND2, NT5C2, BTF3, TCF4, IGFBP2, SMC2, FLT3, ATP5PF, JAK2, BLVRB, RNASEH2A, CMC1, POU2F2, ADA, SLIRP, DEPDC1, TRAF3IP3, THYN1, RPL5, PDIA6, PMAIP1, C1QA, BBLN, CD40, CD300C, BCL2A1, RANGAP1, RRM2, UXT, SPC24, EIF3G, JARID2, TUBA1A, CTSA, BUD23, HNRNPAB, UCP2, CD1B, DYNLL1, H2AC14, SRP9, GTSE1, ZNF683, TOP2B, UVRAG, TRAM1, SH2D2A, COX17, HLTF, SMC6, LMNB1, FNBP1, EIF4A1, NDUFB11, RAD21, SPN, EVL, SKIL, EIF3I, SPOCK2, H2AC12, KIF20A, RELL1, STK38, ZEB1, POU2AF1, SMC4, HLA-DPB1, MYH2, SOD1, LRR1, C4BPA, ATF2, GPR183, CISD2, HNRNPU, ARHGAP24, PRSS57, TLE5, SMC3, U2AF1L4, CKAP2, FCHSD2, ZNF705B, NEK6, LRRFIP1, UBE4A, RPL37A, CLEC4A, ACOT7, ELOVL3, RPL17-C18orf32, HLA-E, CST7, FBXL12, RSAD2, RAB7A, HLA-DRB1, CEBPB, LAMTOR4, SMAP2, TMA7, RFTN1, PAX5, PSMA2, RPS5, DDX39A, PCLAF, PABPN1, MT-CO2, MYL4, GSTO1, ZBP1, VDAC2, ABHD12, CD37, ARHGAP11A, MYH9, CLTC, NCAPH, MED28, MTHFD1, AIF1, ZFP36L1, PDCD5, RABL6, NME1, HCST, ATAD2, OAS2, CBX5, NAB1, HIPK1, USP24, MBNL3, MYL6, RPL35A, KIF15, FABP7, PHB1, PTPN11, PUS10, RNF19A, TNFRSF18, ATP5PD, MYBL2, NDFIP1, JAML, APOBEC3F, ATP6V0B, PBK, MANBA, BZW1, BAZ2B, CEP44, NDUFV1, CD63, ARL6IP6, HNRNPA0, BIRC2, DDX17, ARHGDIB, RPL14, ERH, SMDT1, SLA, GPAM, SMS, CD2, CTSS, NFATC3, IL4I1, NUCB1, JUNB, RHOH, ARHGAP11B, ELL3, LBH, SKA2, IRF7, HOPX, AHCY, RPL26, SERPINB9, BARD1, CCR4, TNFAIP8, SUN2, PGK1, HLA-B, NUTF2, IFIT1, TUBG1, ENHO, AKR1A1, LYZ, MT-ATP8, SMN1, PTMA, MIF, LYAR, SDC1, CENPK, STMN3, CDCA3, RPL23A, GPR174, REEP4, HERC5, TMSB15B, RPS28, ISG15, PSMB4, LAX1, REL, MED30, PSMB8, TMED2, NCF1, TRAF4, STOML2, NUP62, SNX29, MZT2A, SYNE2, TXNDC17, MIS18A, FAM111A, ARHGAP19, APRT, SAMSN1, CNBP, ZAP70, BBS7, CD48, CYTL1, CEP89, RPL3, GZMH, PNN, SAMHD1, C6orf62, PRIM1, IKZF3, SNRPN, ATP5IF1, SAV1, SMIM14, GBP2, RGS10, GPANK1, RPS4X, CFLAR, TAGLN2, RBMX, PRDX6, DNMT1, NDUFV2, MRPS21, OTUB1, PALM2AKAP2, CYFIP2, POLR2E, ADORA3, MCCC2, CDCA4, PHACTR1, EPB41L2, MIA3, ACP1, HSD11B1L, SELENOM, RASGRP3, RPS15, GZMB, SKA3, CD7, SUMO2, CCDC82, RBBP7, MT-CO3, UGCG, HADH, KLF6, BPTF, LYL1, DIAPH1, ENO1, HNRNPH2, IKZF1, TIAM1, MAK16, CCL4, RPL36A, MSH2, CDT1, TIGIT, CD4, CSGALNACT2, ANAPC15, AHR, CTSC, ELK3, ESCO2, MYC, CD28, KIT, ORMDL2, CNPY3, FABP6, H2AX, CFD, ACSL4, MRPL40, RASGRP2, CENPS, IFI44L, JMJD1C, PUM1, RPL24, TAF1, CTCF, COX5B, MIS18BP1, PEA15, RARRES2, UQCR11, ARHGAP10, REXO2, CDK5RAP2, TSPAN32, TIMM17B, ATP5MC3, HELLS, CD52, IFIT3, PARK7, ASAH1, TMX1, YWHAE, CIITA, SWAP70, SKP1, RALA, ANP32B, NIFK, FCMR, SH3TC1, RPS24, NR4A3, TCP1, IER2, KLRK1, DYRK2, PRKCQ, TTC36, SCIMP, GATA3, CD40LG, CALD1, TERF1, BACH2, CPPED1, ATRX, CCND1, SLC16A10, EIF4A3, YBX3, PWWP2A, LAMP1, NANS, ZNRF1, RFC5, CALM2, SAP30, IFIT2, TROAP, TMEM37, NOTCH3, NPM1, C21orf58, CD38, ATP1A3, HLA-A, POLE4, RAB27A, EPCAM, NFKB1, PRELID1, FGD3, LPIN2, RNF181, UQCRH, ENPP1, LSM5, UBQLN1, SPDL1, STPG4, TOMM7, PSRC1, RMI2, GNA12, FLAD1, BRCA1, SSR2, ADD3, MT-ND5, ZNFX1, GIMAP7, SELENOP, UBALD2, SKA1, ATP8A1, RPS27L, PLAC8, SLC20A1, HSPA4, TRERF1, PHACTR2, TXNIP, OIP5, RCAN3, TMBIM6, CDKN2C, CDC45, RPL19, SNRPB, CDC27, DGKZ, RPS7, ADAM19, AP1S2, MYB, SPIB, RPL41, HAT1, HPRT1, MAN1A1, SERBP1, ZMIZ1, DNAJB9, HERC1, SPI1, FCGRT, CCR9, ARPC5L, THRAP3, PTPN1, CKB, INPP5D, BST2, NR3C1, CMC2, KNSTRN, BCL11A, BIN2, MSS51, GBP1, UHRF1, CMTM8, RCCD1, IGLL5, ANAPC16, EMC9, BRWD1, E2F2, GNAS, BHLHE41, RPS23, SLC3A2, MALT1, MYO1G, KIF2C, ASF1B, REV1, HAUS1, H2AC7, DSTN, ACTL6A, CYTIP, SQSTM1, NELFE, PIF1, STK26, GXYLT2, HMGN1, SPEN, PTTG1, TIMP2, SASS6, ABLIM1, XAF1, ALYREF, AGPAT5, NABP1, AKAP9, RPS11, FUS, MAD2L2, ACSS3, EIF3A, TUBB, MOSPD2, FAM110A, MCM7, NDUFB7, SH2D3C, COX20, RWDD1, RPL22L1, DBF4, RAD54L, EIF2S2, TSPAN4, RERE, PDK1, HYPK, DIAPH3, LSM4, SLC8A1, USP45, ACYP1, AKR1B1, NDFIP2, PDCD4, HNRNPA3, CREM, ABCB9, HEXB, BAZ1B, NRP2, IL10RA, RPL27, LGALS9, NOP56, ACAT2, RAC2, MBNL1, RPL31, RPA2, GMFG, EBNA1BP2, ATP1B3, RHOG, SPTBN1, RAD51C, SNRPD1, DCK, SNX10, PTK2B, EEF1G, RPL30, RPL13, PIK3IP1, CBLB, ATP5ME, ATP6V1G1, SMURF2, POLR2I, MCFD2, RNF213, ITGB2, UQCRFS1, SH3GLB1, MSI2, ID2, EAF2, SSRP1, IQGAP2, IL2RB, RCSD1, YTHDC1, IPO5, DNASE1L3, PSMB2, TBC1D20, BORA, EPB41, CELF2, CCR7, TRIM28, ARPC3, LAMP2, RALY, PPT1, DCAF7, DNAJA1, ZFP36L2, ACADM, AFF1, MZT1, GSE1, KARS1, DENND2D, S100A13, RUVBL1, CD86, DHFR, CKAP5, TSPAN5, PHGDH, RAP1B, IL2RG, ANXA1, YEATS4, ERAP2, SLC25A3, POLQ, TFAP4, LSAMP, SHCBP1, CXCR3, TSPO, DOCK10, IFITM1, GPR171, CHI3L2, STMN1, SSR4, CENPA, MAGOH, POLD2, SIGLEC10, SELENOS, NDUFA11, NHERF1, UBE2C, LIPA, MAL, EIF1, ACAT1, CISH, NOP58, MPEG1, RNASEH2C, PLK1, CSF2RB, NCAPD3, TNRC18, RANBP1, UBXN11, GLUL, CENPL, ANAPC11, SELENOT, PPM1G, PSMB7, CENPM, DUSP10, MED13, DHDDS, CD44, PTPN18, NDUFB2, POLR2L, E2F1, NKG7, CD83, TARS1, PXMP2, HLA-DRA, SCP2, RPL27A, SCPEP1, CAMK4, CYCS, PSME1, SOCS1, RNF125, PDIA4, NDUFA3, TMEM156, YWHAQ, RGS18, FOXP3, FOXO3, MFNG, NRROS, CNTRL, SNU13, FST, ATOX1, ID3, VRK1, MGAT4A, SATB1, CTSW, HNRNPK, MT-ND3, GGNBP2, RPL39, TIMP1, TTK, AHI1, BAZ1A, STARD3NL, ATP5MK, RNASET2, NCAPD2, GNG10, HLA-DOB, LSM6, NUSAP1, NME2, TK1, S1PR1, POLR1D, TMEM243, RPL8, CDC42, IRF5, MAP3K1, CCDC167, IDS, APPL1, HJURP, E2F7, CENPE, CDCA7, UBTF, PLGRKT, FXYD2, HYI, SDC2, KLHL5, RPL38, MOV10, RPS13, IFI44, TMIGD2, DUT, GZMA, PIH1D1, TXN, CCP110, NEDD8, SFMBT2, SLC29A1, GTF3C1, AP2S1, H3-3B, HBS1L, EMP3, CLPTM1, ITPR2, CD6, CTSL, UBASH3A, EIF3L, GZMK, MRPS15, AKIRIN2, SNRPA1, TMEM176B, UBL3, SGK1, PA2G4, HNRNPF, ATAD1, SMARCAL1, CEP70, PRDX3, APP, GGCT, G3BP1, SAP18, HMG20B, COTL1, TLN1, IDI1, HMGN5, TMEM181, MRPL23, PREX1, BEX3, DNAJA2, BATF3, NDUFA6, ZNF22, H2BC15, TSC22D3, FTH1, CYP2U1, PCNA, ERO1B, SPHK1, TXNDC5, RACGAP1, CSTF1, CALR, VPREB1, SRRM1, UBE2I, SLC4A7, ITM2A, DDAH2, DCXR, CDC42EP3, SNRPG, SIT1, MYCBP2, NBEAL1, PLEKHG2, VIM, NHP2, MYEF2, APOLD1, CDK1, IFNGR2, IL6R, RPS20, RASSF2, ARL4C, CD36, DAPL1, MAN2A1, UQCR10, MSN, ALDH9A1, GRK3, FBXO22, RPN1, ACTR3, PKM, CREG1, FOXP1, MCM4, NREP, MAPRE2, CPVL, NAB2, FMNL2, BANF1, PSMB6, LNPEP, CHD1, DDX21, CIT, FXYD5, CDCA8, VASP, MT-CO1, C1QBP, RPSA, HNRNPH1, HINT1, NCF4, TSPOAP1, S100A10, RBX1, MTF2, SNRPE, MATR3, VPS29, TRIM25, CENPC, LSP1, MGST3, NOLC1, SAMD1, SP110, DAZAP1, SF3B1, RGS19, ARPC1B, ETV6, HLA-DQA1, HLA-DMB, CEP85, SLBP, CLIC4, RHOA, ZNF638, PLXNC1, LRRK2, PSMD8, ATP5F1B, SLAMF7, ISYNA1, RBBP4, RNH1, MPDU1, ADGRG1, TKT, MRPS26, FTL, CCT8, ANXA5, LPL, GSTP1, TPM4, MYO9B, PTPRC, DYNC2I2, CENPX, ATP6V0E1, AFF3, CD82, AICDA, CD79B, IL4R, CCT6A, EIF5A, RPS17, ZZEF1, TPI1, CDH3, NDE1, PLSCR1, ALDH16A1, PRKAR1A, PSMG2, MCM3, TBC1D4, LAT2, LY6E, ASRGL1, NMRAL1, CXCL14, CCDC34, RB1CC1, STK17A, RARRES1, RRM1, ORAI3, S100A11, MNS1, GLIPR1, MAP4K4, EXOSC8, FAM107B, KIF18B, ITM2B, PCGF5, TBC1D9, H1-2, C12orf75, CXCR6, ST3GAL6, CHAF1A, CDC20, RPS4Y1, SRRM2, ELOVL4, NDC80, CALM1, CD69, PABPC1, CENPF, HMGA1, RAG2, TASP1, PCMTD1, TUBA1B, ZDHHC12, CCNL1, UNG, JUN, RPL17, JAK1, IFI30, IL2RA, GNAI2, RPS3, GADD45GIP1, FLT3LG, STK10, KTN1, SKAP2, TPX2, RPIA, AKT1, CD2BP2, PSMA5, IFI16, TOP1, SF3B5, IFT25, NQO2, TM4SF5, PKMYT1, MPC2, HLA-DRB5, FAM53B, UBA2, PDS5B, PLAAT3, MCM10, TFDP2, HSPA9, CDCA7L, NCAPG2, H2AC20, IL7R, MX2, EIF2AK2, FCRLA, CDCA2, HSD17B11, UTRN, CDKN2D, CDC25B, PARP1, CACYBP, RNPS1, SMPD3, PLXDC2, CENPW, CENPN, BRCA2, ANKRD17, MCM2, CRIP1, CCL5, ZNF207, ATOSA, GLS, CAPNS1, FYB1, ZNF462, SPIC, ZNF34, RAD23A, TMEM131, RPS9, BIRC5, RPL36A-HNRNPH2, TUBB4B, IL6ST, MSH6, PIMREG, DCLRE1C, CMPK2, STK17B, TGFBR2, SF3B2, TNFRSF13C, DNAJC21, MGMT, RPL13A, SETX, BCAT1, CLEC2D, TAF1D, EIF3H, SNRPF, BIN1, UNC119, CDCA5, BHLHE40, SLC7A8, DEK, CHD7, RTRAF, CCNB1, RAD51AP1, SPCS1, NLRC3, BACC1, MNDA, CD99, ISG20, HDAC7, NSD2, SLC37A2, MCM6, SLC25A5, S100A6, UQCRQ, XRCC6, SLC4A4, CLDND1, EBF1, CCT3, GEN1, GPNMB, SERPINE2, SHTN1, SPINT2, NDUFA12, HMGN3, NDUFS6, RUFY3, NFE2L2, CCT2, SSBP1, MT3, CYFIP1, PRKACA, ITGB1, UBE2D3, SPCS2, RASSF4, UQCRC1, CD8A, HVCN1, MYL12A, MKI67, ATF4, PVRIG, FCER2, IFITM3, CCNF, TENT5C, MAD2L1, LIMS1, PARP14, FXYD1, MT-ND6, KIF5B, CFAP36, MACROH2A1, SERHL2, RDX, RAN, HSP90AA1, LCP2, LCP1, SAE1, BTK, RNF26, SH3BGRL3, IKZF2, ARGLU1, ATAD5, RORA, CBX3, BICDL1, PLCG2, NCBP2, BCL7C, CDK2AP2, PRDM4, AURKA, TAF10, MAN2B1, DUSP2, MT-ND1, CCDC18, POLD1, TESC, AURKB, EPS15, TIPE3, INTS12, S1PR4, SP140, SOX4, LPAR3, CXXC5, STX7, PTGES3, SEC11C, ZNF280D, ARL6IP5, SEPHS1, LITAF, CD3E, MND1, ANKRD26, PRMT1, GSPT1, MELK, GLRX5, RPL29, CLIC1, ACSL3, RPS21, ATP6V0C, RPL22, TRAT1, PRKDC, FCGR3A, PLA2G7, CMTM7, PCBP1, NLRC5, RAP1A, PFKP, TMSB10, LRP1, ZBTB22, RUMY1, SMARCB1, H2AZ1, H2BC21, TRIR, N4BP2, ARF5, H1-5, RFC2, PRPS2, POLD3, RBM3, MDM4, NBAS, SEPTIN6, COL5A2, HLA-DQA2, RIPOR2, CHMP4B, SRGN, MT-CYB, PET100, BCL2L1, TPM3, UBD, S100A4, WDR43, HMGB3, PSMA1, CD163, ARL4A, G2E3, STK4, MS4A1, CCR6, PIN1, FABP5, DDX3X, POC1A, PARP8, BUB3, HSP90B1, CCT7, BZW2, ZC3H12D, CEP55, WFDC2, TIMELESS, SNRNP70, CBFB, ECT2, COX4I1, SYNE1, CCT5, LRRK1, EEF1B2, ZC3H10, RPS18, EEF1A1, MAP2K3, CIB1, ICOS, TAMALIN, MS4A4A, CALM3, IL16, KIAA0930, HMMR, CARD8, DOCK11, B2M, ARRDC2, CKAP2L, C1QB, CTSZ, DCTN3, KLK1, FSCN1, TIA1, PRXL2A, XBP1, MT-ND4, DPP4, PNISR, PIK3R2, ITIH4, ANP32E, NFATC1, TFDP1, SCML4, CLTA, OSTF1, IL32, DNTT, ZNF644, OAS1, SSR3, TNFRSF17, LCK, CST3, PIM1
Column: Table1.xls-Table_S5-gene

Genes (584): CNOT6L, GPD2, EWSR1, EEF1B2, GRN, ZFP1, FGFR2, MRS2, PPP1R13B, HSPA5, IL7R, C1QA, ERGIC2, ATF2, RPL10, BST1, TFDP1, TIMM23, WNT5A, BAK1, IL7, GJA1, SRSF3, ANAPC4, PLAU, IDH1, GCLM, SMAD6, PBRM1, HMGA2, STAT1, RNF2, AMN1, RPA1, ASS1, CDKN2C, RPS15, FANCD2, GSTP1, RPS10, RICTOR, ERCC6, HNRNPA1, ENG, TERT, ISM1, CCR4, RBM38, STAT5A, SPRTN, SMAD2, MYC, SMC6, PSEN1, POLG, XBP1, MSH3, POT1, ALG3, EEF1A1, MNT, RPL31, RPL23A, NFE2L2, NTN4, MRPL17, RPL35A, NFE2L1, HBP1, CEBPG, MPC1, TSC22D1, ERI1, DRG1, CLOCK, IL2RG, MTBP, TERF1, SWI5, SDHB, CASP2, NEIL1, PPP1CA, HAT1, RPL19, BIRC5, DPH1, PRDX2, CDKN1A, SNX3, TPP2, RPL7A, BRCA2, TOP1, MCM2, TARS1, TYMS, MNS1, PRDX1, RGS2, APEX1, IRF7, PTK2, CTSD, SMAD1, AGTR1, IDH2, HDAC2, RPS14, STAT5B, RXRB, OPA1, ERCC5, RPL5, PDGFRB, ZNF148, ATF6, CAVIN1, ARG2, CLN3, BUB1B, ERRFI1, RBBP4, CDK5, TAF1, SAP30, CHEK2, FOXO1, MAPKAPK3, NR3C1, MAP3K1, ETS2, PDGFRA, DNAJC2, CTBP1, EIF1, MOV10, TNRC6B, UCHL1, FIG4, CEBPB, MGAT5, RPS5, ASB1, HELLS, RPS3, SATB1, HESX1, MRE11, RAB10, GPX4, HSPA8, BAP1, PIN1, CBX8, RPS11, WWP1, PHB1, MSH6, CCN1, RPL17, SMURF2, CDC27, BUB1, PCMT1, FIS1, RAE1, SESN1, MDH1, ILF3, NFKB1, TNRC6C, DNM1L, SMC5, RPS26, NFKBIA, GSK3A, MSH2, RFX1, RASSF1, HOXC4, CREBBP, USP48, RPS6KB1, CACNA1A, NUDT1, MEMO1, IGFBP5, TMEM135, DMD, ING1, SDHC, INSR, CNOT6, EDEM1, LETM1, RPS16, GHR, TRAP1, ABCA1, ERF, MRPL47, RPL30, VPS36, ARF1, EED, CISD2, CDKN2B, MAPK8, MRPL4, PIK3CB, IL12B, SOD2, CDK1, RBX1, SQSTM1, CD2BP2, IGFBP2, RPL7, SLC25A4, TWF1, RPL39, SENP1, PLA2R1, ARHGAP18, HMGB1, VCP, AHCYL2, TRPM2, MECP2, LMNB1, CHEK1, TPP1, ATG3, RELA, RPS23, EHMT2, WRN, PIAS4, FH, MTOR, CDC42, ZBTB7A, PAK1, YBX1, SMN1, NMT1, MCM3AP, CMKLR2, AHCYL1, ACD, PRKDC, TPM1, TMEM140, MYBL2, EFEMP1, BMI1, FEN1, ABL1, PEX2, HIF1A, RPL29, TXN, CD44, NLK, HSPD1, FXN, HSP90AA1, ZMYND11, RARS1, RRM1, FMC1, FOS, CENPA, DPY30, ATF7IP, SKIL, TP53, ATG5, H2AX, COQ2, UBE2D1, E2F3, UBE2E1, MAML1, NAMPT, TDP1, HJURP, CDK4, MCL1, ALG12, CBX6, TNRC6A, FGF2, PLK1, SREBF1, MRPL40, ADA2, MTCH1, AIFM1, DKC1, PTPN1, ABI3BP, RPL23, XRCC5, MRPS30, KEAP1, LDLRAP1, MAPK1, BMAL1, MSRA, LSM7, IDO1, PTPN11, ATR, RNASET2, VPS41, EEF2, YARS1, PRKAR2B, MAD2L1, BACH1, MXD1, E2F7, NSMCE2, AGO1, AGO4, FOXO3, EHMT1, HTT, CBX2, PARP1, MED1, LSM6, STAT6, LGALS9, ECRG4, COX11, PDGFB, CREB1, MFN1, ELP4, NGFR, PIK3CA, HSPA9, MAPK3, ATM, ID2, UBB, MAP4K4, PCM1, APTX, EP300, CABIN1, HMGB2, APP, PRKCD, TEP1, DNMT3A, AGO2, ACO2, RAN, PRKCA, RNF114, PPA2, CKB, PIK3R1, ATG14, RAF1, IRF3, KCNA3, MXI1, KIT, BRAF, HYOU1, HSPB1, CDK2, MRPS10, EGFR, RPL9, NEK6, MRPS9, BRD7, ANAPC5, CLU, DIS3, IGF1R, LDB1, PCNA, TOP2A, CBX4, VTA1, RBBP7, TOP2B, IGFBP3, COL1A1, ALG6, TCF3, SOD3, BCL2, RPS12, JUN, EPS8, TINF2, GSR, SP1, RPS27A, GTF2H2, E2F2, TBX3, HEXA, SSTR3, NOX4, MDM2, PTK2B, PHB2, MRPL22, DBN1, TP53BP1, KIR2DL4, ZMPSTE24, MRC1, CDC26, HMGA1, ADRA1B, HSF1, ALG5, PINK1, VRK1, UBD, VMA21, SGF29, PEX16, NCOR1, AURKB, PML, UBE2C, MAD2L1BP, GRB2, YY1, SNCG, GMFB, EP400, CTNNB1, BLM, CCNE2, AKT1, GNAO1, MINK1, MRPL11, DUSP6, EGR1, HRAS, PDPK1, SCO1, DDIT3, AIMP2, RPS6, SOD1, IRF5, MSN, RBL2, SMAD4, DNA2, NSUN5, BCAT1, DGAT1, SPINT2, SOX5, FMO2, SMARCA2, CALR, MRPL37, AR, ZMAT3, ANXA5, MAP2K1, JAK2, CDC23, HES1, SIRT1, CCT8, TOPBP1, MAP2K3, CSNK1E, RPS6KA3, MRPL32, STK11, MAPK14, KDM2B, PLCG2, PEBP1, RPL3, DEK, JDP2, BCL2L1, MAP3K5, MRPS33, FN1, NCOR2, VEGFA, BUB3, COQ7, ASF1A, RIF1, HGF, DNM1, CRTC1, NDRG1, PDK1, HTRA2, EPC1, ELN, RBL1, S100A6, IGF1, CTSZ, HAVCR2, ILK, CDK6, MLH1, RCAN1, FAT4, GID8, KAT6A, PDP1, MAX, CSNK2A1, PMCH, KIF2C, RB1, RAD51, ID1, IGFBP7, RAC1, IKBKB, PIM1, RIT1, YWHAZ, SMAD7, RET, RPS8, EZH2, RHOA, CCND1, UBN1, PLAUR, AMD1, UHRF1, PTEN, NBN, FBP1, UBR2, CIP2A, NF1, HOXB7, POLA1, GPC1, RPL13A, CCT4, TERF2IP, ANAPC1, CARF, FGFR1, EXO1, PRDX3, BRCA1, SMAD5, RECQL4, PHC3, LBR, CHD1, PPM1D, UBE3A, PTGS2, RPL37A, VPS8, UBE2I, IL15, CUL1, ETS1, AGPAT2, RRP8, IRS1
Column: Table1.xls-Table_S7-all_group_gene_no_replicated; Table1.xls-Table_S8-Unnamed_1

Paper: PMC12855143 (part 1 of 2)
